Paper: PMC12855127
Source: Rummagene, which extracts columns of genes from supplementary tables. Genes are given as human symbols even where the study used another organism, and not in the table's order.

Column: Table1.xlsx-Sheet1-Table_S1_A_total_of_576_E3_genes_and_95_DUB_genes_were_identified_in_the_iUUCD_2_0_database
Genes (81): STAMBP, USP14, OTUB2, XRCC6, USP42, USP44, TRIM2, USP26, MINDY1, BRCC3, OTUB1, USP51, USP53, UCHL3, USP17L2, USP19, OTUD3, USP5, MYSM1, USP50, OTULIN, USP30, ATXN3L, USP29, USP20, USP36, OTUD4, USP13, TRIM11, UCHL1, USP27X, USP22, USP28, USP15, UCHL5, PSMD14, CYLD, USP35, ZC3H12A, PCDHB3, OTUD1, USP24, USP17L30, TNFAIP3, USP11, ATXN3, USP9Y, USP49, ZRANB1, OTUD7B, USP6, VCPIP1, USP48, BAP1, OTUD5, YOD1, USP33, USP46, USP1, USP34, USP12, TRIM44, USP43, USP45, USP9X, USP7, COPS5, PAN2, USP47, USP21, USP2, USP37, OTUD6A, JOSD1, MINDY4, USP16, USP39, ABRAXAS2, USP25, USP3, EIF3H

Column: Table1.xlsx-Sheet1-Unnamed_1
Genes (401): SHARPIN, TRIM4, FBXO15, RNF138, SQSTM1, BRCA1, RFFL, SKP2, TRIM37, TRIM46, UCHL1, UBE4A, RFPL4A, KLHL6, RNF41, RNF19A, KLHL3, COP1, RNF26, FBXL15, FBXL12, TNFAIP1, HDAC6, DORIP1, ARID1B, FBXL17, FBXO32, TRIM38, TRIM25, UBE2G1, IRAK4, CBLL1, SPSB2, PDZRN3, KEAP1, KLHL8, RNF181, KLHL17, FBXL4, MALT1, FBXW10, WWP2, CGRRF1, RMND5A, MARCHF8, FBXO10, DCAF4, RNF170, MARCHF9, ASB8, FBXO8, TRIM32, HERC2, FBXO28, RNF11, RAD23A, TRIM26, CCNF, FBXW5, CDH1, MEX3C, C10orf90, FBXW12, E4F1, PRPF19, BRAP, ARIH1, RNF40, KDM2A, TRIM2, RSAD2, SOCS4, RING1, TRIB3, SOCS3, RBX1, SOCS1, HUWE1, KLHL7, DCAF16, TRIM3, KITLG, RNF126, HLTF, ING4, BIRC2, MYCBP2, TRIM31, MGRN1, F12, RNF20, TRIM8, MARCHF4, KLHL15, UBR4, FBXO40, PEX10, NEURL1B, HSPA9, AHR, PARP1, PIAS2, DCAF12L1, ARIH2, FBXW11, FBXO31, ASB3, ZFP91, UBR1, BTRC, TRIM58, ASB4, FBXW2, TRAF3IP2, UBE2O, SOCS2, IL17RB, IRAK1, PTPA, RNF43, LHX1, NHLRC1, EPDR1, RNF208, SIAH2, BMI1, ASB2, MARCHF2, PCGF1, TRAF2, SPPL3, RBCK1, TRPC4AP, RNF139, RNF186, TRAIP, KLHL20, DDB2, SMURF1, TRIM39, SOCS5, RHOBTB1, DCAF1, RNF8, TRIM21, ZNRF1, FBXO25, CRBN, TRAF7, WSB1, RNF130, TRIM6, PINK1, DTX2, RNF144A, TRAF1, DDB1, TRIM65, RNF152, PELI3, RCHY1, MARCHF1, BIRC7, FBXL5, HECW2, CDC34, NEDD4L, TRIM63, KLHL42, TRIM52, KCTD13, FBXL22, RNFT2, RNF183, TNFAIP3, RNF39, KDM2B, HECW1, SYVN1, CCAR1, FBXO22, SPSB3, UBR5, DYRK2, RHOBTB3, RNF187, CISH, MAP3K1, HECTD2, SOCS6, RNF123, KCTD11, RAB40C, RNF125, RBBP6, FBXO30, FBXO2, LATS1, WDHD1, RNF25, RNF128, DET1, MARCHF6, KCTD17, TRAF6, NOSIP, BARD1, CDCA3, BIRC3, MPG, RNF135, STAMBP, TRAF4, AMFR, TRIM15, SH3RF1, TRIM27, VHL, TRIM49, MEX3B, KLHL9, RNF5, FBXO42, TBL1X, PML, MYLIP, PPIL2, TOM1, LRSAM1, ERCC8, RAD18, RC3H1, RICTOR, FBXO3, EBF1, TANK, TRIM62, FBXO6, TRIM56, HECTD1, PIAS4, MDM4, FBXW7, FBXO33, FBXO9, SPOP, PDLIM2, KLHL21, LNX1, STUB1, FBXO44, SIVA1, LNX2, TRIM9, TRIM47, MARCHF7, HERC5, HACE1, RNF168, DCAF11, FBXL6, CCNB1IP1, TRIM36, ASB11, SHPRH, RFWD3, FBXL14, TRIM5, XIAP, RNF31, UBR2, RNF213, RNF14, PEX12, KLHL2, TRIM28, KLHL18, PAXIP1, TRIM33, FBXW8, FBXO45, AMBRA1, EP300, RNF180, MUL1, ASB9, MID1, TRAF3, FZR1, ZNRF2, RNF19B, UHRF2, TRIM35, UBR7, RACK1, SAG, ITCH, RNF115, FAM120B, FBXO11, PRKN, FBH1, FBXO4, TRIM7, CELA1, RNF167, FAF2, FBXL7, OSTM1, CBLC, HECTD3, HERC1, RNF145, DCAF8, BFAR, RNF38, KLHL11, TRIM59, RIGI, FANCL, MSL2, UHRF1, KLHL25, KLHL22, PPARA, PJA1, MKRN3, CBLB, DCAF15, TRIM69, RNF149, TRIM11, KCTD10, TRIM41, FBXO27, UBL4A, FBXO21, FBXL19, HERC4, ZC3HC1, RNF182, DCAF12, FBXO7, MKRN2, HEYL, RNF216, TRIM22, FBXL2, TRIM13, PPARG, DTX3L, UBE2D2, TRIM17, RNF185, TRIP12, VPS18, MKRN1, DTX4, CDC20, UBE3C, DTX1, ANAPC2, EPS8L3, FBXO34, RNF144B, ANAPC11, KLHL13, PJA2, DOCK10, RNF6, KRT3, KRT5, TRIM24, FBXL18, NAT10, RNF111, BIRC6, UBE4B, RLIM, MARCHF5, NEURL1, MIB2, MARCHF11, SOCS7, AURKA, RNF220, PRC1, CNOT4, TRIM71, TRIM23, RNF34, NEURL2, ZSWIM2, CHFR, RNF2, TRIM50, FBXL3, DZIP3, DTX3, RNF13, PELI1

Column: Table2.xlsx-supplementary_S2-Table_S2_Obtain_ubiquitination-related_DEGs_in_THCA
Genes (453): RNF14, AMFR, BRCA1, BIRC2, SOCS3, DZIP3, TRIM46, FBXW2, NOSIP, UBR5, RNF135, PELI3, CCNF, MYCBP2, KLHL25, CDCA3, USP12, MARCHF5, SOCS1, CBLB, CGRRF1, PJA1, ARIH2, KITLG, KLHL6, BTRC, FBXO6, PSMD14, OTUD5, RHOBTB3, RNFT2, RNF125, TRPC4AP, DCAF12, RNF115, HACE1, TRIM27, BAP1, UBE2G1, SPSB2, TRAF7, MKRN1, TRIM41, RNF139, CCAR1, RNF26, SAG, F12, USP49, PPARG, MIB2, NEURL1, HECTD1, RAD18, TRIM11, RNF6, FBXO44, EP300, LRSAM1, MARCHF4, RNF25, MARCHF7, TRIM71, MSL2, ZC3HC1, RNF170, DCAF4, PINK1, TRIM65, RAD23A, AURKA, UBE3C, USP34, ZNRF1, TRIM7, RNF123, SHPRH, BIRC6, ANAPC11, USP27X, FBXL15, WWP2, TRIM13, PDLIM2, FBH1, PAN2, RNF39, FBXO31, HDAC6, ING4, IL17RB, TRIB3, FBXL7, RNF41, SIVA1, DTX2, KEAP1, TRIM36, USP36, SH3RF1, STUB1, FBXO42, ZNRF2, KCTD17, USP14, HECW2, USP28, OSTM1, FBXO15, E4F1, UBE4B, RNF19A, RNF138, RNF11, TRIM37, UBR2, CCNB1IP1, MPG, KCTD13, USP6, TRIM63, FBXL17, UBR1, KLHL42, DCAF8, FBXO21, CNOT4, UHRF1, OTUD7B, PARP1, DCAF1, MINDY4, RNF185, CDH1, USP45, STAMBP, FBXL12, DDB1, EIF3H, FBXL22, OTUB2, RNF149, IRAK4, RNF38, RLIM, KLHL2, USP19, ABRAXAS2, FBXW11, FBXO34, TRAF3, DTX3, RAB40C, USP16, MARCHF2, ASB2, FBXO33, PELI1, USP30, RNF19B, ANAPC2, CDC20, FBXO28, RNF2, OTUB1, MARCHF11, TRAF1, AMBRA1, HERC2, CYLD, TRIM2, MGRN1, RNF167, RNF126, KLHL21, COPS5, FBXL5, UBL4A, SQSTM1, PIAS2, RNF43, TRIM38, TRIM35, PCDHB3, CBLC, TBL1X, RNF152, RCHY1, FBXL19, ASB11, FBXO3, USP9X, FBXO11, ERCC8, RNF5, TRAF2, RHOBTB1, TRIM26, UBE2O, RNF213, DET1, TRIM28, RBX1, PCGF1, RIGI, PPIL2, DYRK2, RNF8, USP15, RNF183, MEX3B, SOCS6, TNFAIP1, RNF111, RNF145, TRIM56, PRKN, PEX12, TOM1, ZRANB1, USP33, TRIM23, DDB2, PPARA, NAT10, HEYL, FBXO4, TRIM22, FBXO40, USP50, KLHL20, CDC34, USP3, EBF1, VCPIP1, USP21, USP35, DCAF12L1, PIAS4, WSB1, USP25, WDHD1, CISH, FBXO27, FBXO9, TRIM62, FBXO45, UBR4, RNF128, ARID1B, TRIP12, USP46, DCAF11, USP24, USP7, HERC1, FBXO7, TRIM3, USP43, TRIM17, PRC1, KLHL17, FBXW12, SOCS5, KLHL22, KLHL9, FBXO32, HLTF, ZC3H12A, KLHL13, BIRC7, USP47, RFWD3, RC3H1, FBXW10, RNF182, RNF216, TRIM21, USP53, TRIM8, CBLL1, HECTD2, SPSB3, VPS18, FBXL18, ARIH1, USP39, FBXO10, UCHL1, FBXL2, RICTOR, PML, TRIM32, FAF2, RNF168, PEX10, HUWE1, USP2, KLHL3, PRPF19, CRBN, TRIM6, RNF20, NHLRC1, MEX3C, MKRN3, BRAP, PDZRN3, PTPA, UBE4A, UCHL5, DCAF16, MARCHF9, RNF144B, ITCH, FBXL3, BFAR, UCHL3, RBBP6, RNF181, TRIM15, FBXO2, MARCHF8, FBXW7, NEURL2, FBXO22, TRAF3IP2, MYSM1, LATS1, ZFP91, UHRF2, JOSD1, USP37, USP51, MYLIP, ATXN3, VHL, KLHL18, ASB4, OTUD4, RNF144A, TNFAIP3, TRIM58, TRIM9, RNF208, USP13, TRIM59, SPOP, LNX1, TRIM39, KDM2A, TRIM33, ASB8, OTUD1, MINDY1, TANK, RNF130, NEDD4L, FZR1, DTX3L, USP20, RACK1, KLHL8, SOCS2, KLHL15, ASB3, USP11, TRIM44, MID1, OTUD3, TRIM50, USP5, RBCK1, LNX2, HERC5, MARCHF6, TRIM52, USP9Y, SKP2, KLHL7, PAXIP1, RNF180, AHR, FBXO25, SIAH2, YOD1, RNF34, TRIM47, XIAP, FBXW8, TRIM31, TRIM4, RNF187, FBXO8, MDM4, RNF31, KCTD10, MARCHF1, SOCS7, USP48, FBXO30, BARD1, RING1, ASB9, IRAK1, MKRN2, FBXL4, CHFR, NEURL1B, XRCC6, PJA2, BRCC3, COP1, MUL1, BIRC3, USP42, UBR7, USP22, TRIM24, RNF13, KCTD11, BMI1, KLHL11, FBXL14, DTX4, HECW1, TRIM5, C10orf90, USP44, RFFL, TRAF6, FBXW5, MALT1, USP1, HERC4, FBXL6, HECTD3, TRAF4, TRIM69, FANCL, DCAF15, OTULIN, SMURF1, TRAIP, RNF220, SOCS4, MAP3K1, RNF40, RSAD2, KDM2B, SHARPIN, DTX1, TRIM25
